Paper: PMC11923839
Source: Rummagene, which extracts columns of genes from supplementary tables. Genes are given as human symbols even where the study used another organism, and not in the table's order.

Column: ao4c11238_si_004.pdf-1-S19
Genes (8): RPS20 RPS21 RPS23 RPS24 RPS25 RPS26 RPS27 RPS28
